Paper: PMC7827163
Source: Rummagene, which extracts columns of genes from supplementary tables. Genes are given as human symbols even where the study used another organism, and not in the table's order.

Column: ijms-22-00558.nxml--Gene_Protein
Genes (14): ABCC9 BAG3 CRYAB DES FLNC LMNA MYBPC3 MYH7 MYPN TNNC1 TNNI3 TNNT2 TPM1 TTN
